Source: Rummagene, which extracts columns of genes from supplementary tables. Genes are given as human symbols even where the study used another organism, and not in the table's order.

Genes (132): ABLIM1, ABLIM2, ABLIM3, ABRA, ACAT1, AGAP3, AHNAK, AKT1S1, ALDOA, ANAPC1, ANK1, ATP2A1, ATP2A2, BAG3, C10orf71, CA3, CAPZB, CAV2, CAVIN4, CEP170, CETN2, CLASP1, CLASP2, CLEC4F, CLIP1, CMBL, COL1A1, COL1A2, CPEB3, CRAT, DEPTOR, DMTN, DYNC1LI1, EEF2, EEF2K, EIF4B, ENO3, FBP2, FHL1, FHOD1, FLNC, GALNTL6, GAPDH, GOT2, GPD1, GYS1, HSPB6, HSPG2, JPH1, KIAA1671, KMT2A, LAMA2, LDLRAP1, LGALSL, LMNA, LMOD2, LRRC45, MAF1, MAP3K4, MAPT, MATR3, MDH1, MEPCE, MLIP, MME, MYBPC1, MYBPC2, MYH2, MYH3, MYH7, MYH8, MYL11, MYL6B, MYOM1, MYOM2, MYOT, MYPN, NACA, NDRG2, NEB, NRDC, OTUD7B, PAK2, PALLD, PANK2, PCM1, PI4K2A, PLEC, PLEKHF2, POLM, PRKAA2, PRPSAP2, PTPN3, PXN, PYGM, RABEP1, REEP1, REPS1, RPN1, RRAGC, SH3BP4, SMTNL2, SNTB2, SORBS1, SPEG, SPTAN1, SQOR, SVIL, SYNM, SYNPO2, SYNPO2L, TBC1D4, TCOF1, TJP1, TLN2, TMEM38A, TMOD4, TNNC1, TNNC2, TNNI2, TNNT3, TNS1, TSC2, TTN, UBAC1, UGGT1, UQCRC2, VAPA, VDAC1, VSIG4, WDR11, YAP1
Column: mmc2.xlsx-D_Regulated_in_both-Gene_names

Genes (108): AKT1, AKT2, AKT3, ATR, AURKA, BRAF, CAMK2A, CAMKK1, CDC42BPB, CDK1, CDK10, CDK12, CDK13, CDK2, CDK3, CDK5, CDK6, CDK9, CDKL1, CDKL5, CLK1, CLK3, DAPK1, DAPK2, DAPK3, DCLK1, DCLK2, EIF2AK2, ERN1, GAK, GSK3B, IKBKB, IRAK4, LATS2, LRRK2, MAP3K1, MAP3K10, MAP3K11, MAP3K20, MAP3K3, MAP4K4, MAP4K5, MAPKAPK2, MAPKAPK3, MARK1, MASTL, MKNK1, MKNK2, MYLK, NEK11, NEK4, NEK6, NEK9, NUAK1, OSR1, PAK1, PAK2, PAK3, PAK4, PAK6, PDK1, PHKG2, PIM1, PIM2, PIM3, PINK1, PKN2, PKN3, PLK1, PRKACA, PRKACB, PRKCA, PRKCD, PRKCE, PRKCI, PRKD1, PRKD2, PRKD3, PRKG1, PRKX, RAF1, ROCK1, ROCK2, RPS6KA2, RPS6KA3, RPS6KA4, RPS6KA5, RPS6KA6, SGK1, SGK3, SIK2, SIK3, SLK, SNRK, STK10, STK17A, STK25, STK32B, STK33, STK38L, TBK1, TNIK, TRPM7, TTBK2, UHMK1, ULK1, ULK2, WNK1
Column: mmc2.xlsx-E_Insulin_activated_kinases-kinase

Genes (129): AKT1, AKT2, AKT3, ATR, AURKA, AURKB, AURKC, BRAF, CAMK2A, CAMKK1, CDC42BPB, CDK1, CDK10, CDK12, CDK13, CDK2, CDK3, CDK5, CDK6, CDK9, CDKL1, CDKL5, CLK1, CLK3, CSNK1D, CSNK1E, CSNK1G1, DAPK1, DAPK2, DAPK3, DCLK1, DCLK2, DMPK, EIF2AK2, ERN1, GAK, GSK3B, IKBKB, IRAK4, LATS2, LRRK2, MAP3K1, MAP3K10, MAP3K11, MAP3K12, MAP3K14, MAP3K20, MAP3K3, MAP3K8, MAP4K3, MAP4K4, MAP4K5, MAPK14, MAPKAPK2, MAPKAPK3, MARK1, MASTL, MKNK1, MKNK2, MYLK, NEK11, NEK4, NEK6, NEK9, NUAK1, OXSR1, PAK1, PAK2, PAK3, PAK4, PAK6, PDK1, PHKG2, PIM1, PIM2, PIM3, PINK1, PKN2, PKN3, PLK1, PNCK, PRKAA1, PRKAA2, PRKACA, PRKACB, PRKCA, PRKCD, PRKCE, PRKCH, PRKCI, PRKD1, PRKD2, PRKD3, PRKG1, PRKX, RAF1, ROCK1, ROCK2, RPS6KA1, RPS6KA2, RPS6KA3, RPS6KA4, RPS6KA5, RPS6KA6, RPS6KB1, RPS6KB2, SGK1, SGK3, SIK1, SIK2, SIK3, SLK, SNRK, STK10, STK16, STK17A, STK25, STK32B, STK33, STK38, STK38L, TBK1, TNIK, TRPM7, TTBK2, UHMK1, ULK1, ULK2, WNK1
Column: mmc2.xlsx-E_Insulin_activated_kinases-Approved_symbol

Genes (94): AKT1, AKT2, AKT3, ATM, ATR, AURKA, BCKDK, CAMK1D, CAMK2A, CAMK2B, CAMK2D, CDC42BPA, CDC42BPB, CDK19, CDK7, CDKL5, CHEK2, DAPK1, DAPK2, DAPK3, DCLK1, DCLK2, IKBKB, LATS2, MAP2K5, MAPK1, MAPK11, MAPK3, MAPK7, MAPK8, MAPK9, MAPKAPK2, MAPKAPK3, MAPKAPK5, MARK1, MARK2, MARK3, MARK4, MASTL, MKNK1, MKNK2, MOK, MYLK, MYLK2, MYLK3, MYLK4, NUAK1, PAK1, PAK2, PAK3, PAK4, PAK6, PDK1, PHKG1, PHKG2, PIM1, PIM2, PIM3, PKN1, PKN2, PKN3, PRKACA, PRKACB, PRKCI, PRKD1, PRKD2, PRKD3, PRKDC, PRKG1, PRKX, RAF1, RIPK1, ROCK1, ROCK2, RPS6KA2, RPS6KA3, RPS6KA4, RPS6KA5, RPS6KA6, SBK1, SGK1, SGK3, SIK2, SIK3, SLK, SMG1, SNRK, STK17A, STK32B, STK32C, STK38L, TBK1, TLK1, WNK1
Column: mmc2.xlsx-F_Exercise_activated_kinases-kinase

Genes (112): AKT1, AKT2, AKT3, ATM, ATR, AURKA, AURKB, AURKC, BCKDK, CAMK1, CAMK1D, CAMK2A, CAMK2B, CAMK2D, CDC42BPA, CDC42BPB, CDK19, CDK7, CDKL5, CHEK2, DAPK1, DAPK2, DAPK3, DCLK1, DCLK2, DMPK, IKBKB, LATS2, MAP2K5, MAP3K12, MAP3K14, MAPK1, MAPK11, MAPK13, MAPK14, MAPK3, MAPK7, MAPK8, MAPK9, MAPKAPK2, MAPKAPK3, MAPKAPK5, MARK1, MARK2, MARK3, MARK4, MASTL, MKNK1, MKNK2, MOK, MYLK, MYLK2, MYLK3, MYLK4, NUAK1, PAK1, PAK2, PAK3, PAK4, PAK6, PDK1, PDK4, PHKG1, PHKG2, PIM1, PIM2, PIM3, PKN1, PKN2, PKN3, PNCK, PRKAA1, PRKAA2, PRKACA, PRKACB, PRKCH, PRKCI, PRKD1, PRKD2, PRKD3, PRKDC, PRKG1, PRKX, RAF1, RIPK1, ROCK1, ROCK2, RPS6KA1, RPS6KA2, RPS6KA3, RPS6KA4, RPS6KA5, RPS6KA6, RPS6KB1, RPS6KB2, SBK1, SGK1, SGK3, SIK1, SIK2, SIK3, SLK, SMG1, SNRK, STK17A, STK32B, STK32C, STK38, STK38L, TBK1, TLK1, WNK1
Column: mmc2.xlsx-F_Exercise_activated_kinases-Approved_symbol

Paper: PMC12208332 (part 3 of 3)
